Paper: PMC6363614
Source: Rummagene, which extracts columns of genes from supplementary tables. Genes are given as human symbols even where the study used another organism, and not in the table's order.

Column: 12192_2018_953_MOESM3_ESM.xlsx-data-ID
Caption: PDIA6, PRDX4 and TCP1 (Table 2; Fig. 4c; full MS analysis in Online Resource **3**)  (XLSX 27 kb)
Genes (138): ACTA1, ACTB, ACTC1, ACTG1, ADCK2, ALDOA, ANKRD36, APC, ARF1, ARL5A, ARSK, ATG4C, ATP5F1A, ATP5F1B, C12orf71, CALR, CCT3, CCT5, CCT7, CCT8, CES1, CKB, CKM, CNBP, COL4A4, DCD, DCHS2, DKK4, DLD, DOK7, ECHDC3, EEF1A1, EEF1G, EIF2D, EIF4A2, ENO1, EPRS1, EZH1, FARSB, FASN, FLG, FLNA, GANAB, GFI1B, H1-1, H1-2, H2AC20, HECTD4, HNRNPA2B1, HNRNPCL1, HRNR, HSP90AA1, HSP90AB1, HSP90B1, HSPA1A, HSPA1L, HSPA2, HSPA5, HSPA6, HSPD1, IGHMBP2, IMPDH2, KIF11, KPNB1, LDHA, LDHAL6A, LDHB, MANF, MDH1, MDH2, MTMR4, MYH1, MYH3, MYH6, MYH7, MYL3, MZT2A, NFKB1, P4HB, PAICS, PAX8, PCBP1, PDIA3, PDIA4, PDIA6, PHB2, PKM, POTEF, PPIA, PPIB, PPM1B, PRDX1, PRDX4, PRDX6, PRMT5, PSMA4, PSMC2, RAN, RNF157, RPS14, RPS16, RPS18, RPS20, RPS3, RPSA, SCN4B, SCRIB, SFN, SLC66A3, SLC7A14, SMPD4, SNRPD3, SORBS1, TCP1, TENM1, TGM2, TMED4, TMEM209, TMEM267, TMSB4X, TPI1, TPM1, TRAP1, TRIM28, TRIM47, TUBA1B, TUBA3D, TUBB, TUBB4B, UBE2L6, UGP2, VCP, VWDE, WDR77, XIRP1, YWHAE, YWHAZ, ZFHX3

Column: 12192_2018_Article_953.nxml--Protein_name
Caption: MANF co-immunoprecipitated with several ER components including CCT5, GRP78, PDIA6, PRDX4 and TCP1 (Table **2**)  Recombinant FLAG-tagged MANF pull down from whole cell lysates of transiently transfected 293 cells (spectral counting)HSPA5MANFTUBA1BCCT5PDIA6PKMRPS18TCP1PRDX4
Genes (9): CCT5, HSPA5, MANF, PDIA6, PKM, PRDX4, RPS18, TCP1, TUBA1B
